Gene lists read by software from the paper's tables and supplementary files (Rummagene). Names were converted to human gene symbols, whatever the organism studied; row order is not kept.

Genes (7): CALCR ESR2 FDPS PTH1R SOST TNFSF11 VDR
Column: ADVS-9999-e78813-s002.xlsx-Supplementary_table_3-Unnamed_3

Paper: PMC13789745
